Gene lists read by software from the paper's tables and supplementary files (Rummagene). Names were converted to human gene symbols, whatever the organism studied; row order is not kept.

Genes (989): YWHAZ, HDAC9, MAPK13, RPS6, TCF3, RAD9A, IL15RA, MYBL2, SMAD3, PDGFRA, PPP1R12A, HOXD11, HSP90AA1, HMGB1, AKT2, GRK5, FGF6, MAP2K7, RASGEF1C, CLK1, EIF2AK3, POLH, TUBA3D, CAMKK2, CARD9, ABRAXAS1, EIF2S2, PIK3CB, ALK, GJB2, JUN, DNM1L, AKT3, PTPRJ, CSNK1A1, TTL, CHEK1, PICK1, TAB1, KARS1, PRDM16, STAT3, ITGA2, ROBO1, SNX9, MAP2K3, DDX5, PML, SUPT5H, GRB7, PCSK7, MNX1, VIM, TUBA1A, FGR, NGF, KAT5, LYN, PALB2, PSMA7, RAPGEF5, NTSR1, ERBB4, RAD1, MAPK8IP3, NFE2L1, DES, GLI2, LCP2, TAB3, HSPB1, LDHA, GNAI2, UBA1, PELP1, FZD5, RACGAP1, UBE2I, AR, VRK1, MAPK8IP2, EFNA4, NEDD4L, PLSCR1, ZNF692, GPX1, POU2F1, PPM1D, SKP2, CARD11, EEF2, MLXIPL, GBF1, FAS, TLR4, RIN1, TP53BP2, GPER1, PHLPP1, PLD1, PPP1R15A, HIF1A, PICALM, WWOX, DDB2, WNT4, TP53, PTPN13, H2BC3, PIAS4, FBXO4, NR1D1, TBC1D1, CSNK1D, MELK, ARHGEF18, NLK, STIM1, CSNK1G2, CCND3, PRKD1, ASIC1, TGFBR2, PPP3CA, RASGEF1B, BTK, CD44, GNAI3, LINGO1, MTMR4, EPHA2, RRAGC, RAN, RFX1, MAFA, NUMA1, ROR2, RPS6KA2, GRB2, SIRT7, SKP1, DLC1, NBN, SEC16B, GOPC, TNS3, STK3, SMURF2, PYCARD, DBF4, PIM1, CAMK2A, SET, RBM38, NFATC2, EPHB2, PRKACA, CBL, LCK, MAPKAPK2, H3-3B, TCF7L2, COL18A1, EPHA5, FLT1, RND1, RCHY1, CDKN1B, LRP6, PLCG2, PRKACB, CSF3R, RAB5A, TUBB3, NRAS, CDKN1A, RPL5, HNF4A, NDRG1, FKBP1A, ADCY1, CLTC, HNRNPA1, DUSP19, ACTN4, CLK4, THBS2, NOTCH3, MYD88, GPHN, ULK1, TICAM2, MOB1A, COPS5, ROCK1, PLEC, GSK3B, PPARGC1A, TAOK2, EPHA3, STK17A, ILK, COL1A1, NSUN2, NDRG2, NCBP1, AKT1, RANBP3, APBB1, PDGFRB, WWTR1, UGT2B7, FANCM, PKMYT1, TNIK, ANGPT2, TUBB4B, CALD1, YTHDC1, SRSF2, KRAS, SLC12A6, TRAF1, DUSP26, FBXW11, PPP2CA, NTS, KLC2, FRAT1, ATG16L1, PAWR, DCLRE1C, BMP4, SMAD4, CDK2, SHC1, AIMP1, CCR9, HOXC6, TPH2, PAX3, PTPRS, PTPN12, TNFRSF13C, ARHGEF25, CDON, TFAP4, H4C16, CRTC2, MST1R, F3, PIAS1, EIF4ENIF1, SMARCE1, SPEN, NONO, CTDNEP1, RPS6KA1, RUNX1, KPNB1, HNF1B, EPHB4, PSMA6, BNIP3, TEK, CDK6, EIF2S1, ITGB4, TRIM33, BECN1, WNT1, MTOR, RABGEF1, HNRNPM, MAPT, SPTBN1, RPS6KB2, SFN, FGF4, SMAD5, PBX1, EFNA1, EIF2B4, MEN1, NOS3, DAPK1, FNTA, SMAD7, CCL25, TOP1, HOOK3, RAD51, USP7, INSR, BCL2L12, PIK3R2, KAT2B, TOPORS, WNK1, TAB2, CALM3, YAP1, CAMK4, CDK11B, CRMP1, MYH10, PTPN22, RAF1, DUSP7, MAP9, LASP1, RPL13A, EIF2B3, CDC7, PDPK1, CILK1, USP9X, PPM1J, JUND, GYS1, SIRT2, SEMA3F, TSC1, NRP1, DYRK2, PTPN1, CAMK2D, FBXO11, ABL1, EEF1A1, ERCC6L, MAPK3, MYO1C, ACVR1B, PDGFB, TLN1, SRSF3, MAPK10, PRKCQ, LRP1, PGM1, NOS1, FGFR4, STK39, PPP6C, IRAK1, PPP2R5C, BARD1, MAP4K5, MEF2D, H3C12, CDK9, HOXB3, IGF1, TIE1, BAX, ATF1, TUBA1B, IL2RG, TRPV6, IRF8, PGR, ADRB1, CDK7, SH3RF1, PAK2, CDK4, PLCB1, NXF1, TRADD, DUSP1, SGK2, SHC3, NCOA4, ARHGEF2, MYC, RHEB, HNRNPU, CNKSR1, NEB, HOXD3, SMARCAD1, CTLA4, TGFB2, PDHA1, BMPR1A, MAP3K20, NINL, CBX3, DACT2, EIF3I, SEPTIN9, SRGAP3, PGAM1, ESR1, APC, ISCU, SYN1, DIAPH2, IGF2, MAFB, SMAD2, MAP1B, ITGB5, OXSR1, ETS2, RFX5, FRS2, EGFR, CRY1, EIF4EBP1, TOPBP1, STK38L, BHLHE41, TTK, SREBF1, ANGPTL1, RTN4, FANCD2, ANXA2, PFKFB3, LIPE, KPNA2, APP, RSPO3, HOXD10, HIPK2, MSR1, DSN1, NTRK2, GFPT1, DUSP4, FNTB, BIRC5, MARCKS, PTPN6, HDAC5, PTEN, AMER1, WSB1, GHR, PIAS3, MME, NOTCH2, GNAS, PER1, RBBP8, BMX, PRKAA1, PLK1, ANGPT4, CREB1, RAD21, IRF3, MUC1, CRKL, ABI1, MUTYH, NEK7, TUBA1C, ITGAV, IKBKG, RB1, SAV1, COL2A1, MCM3, MAPK8, FIP1L1, PLEKHG6, ATRIP, ANGPT1, GDF6, CKAP2, GATA2, KLF5, KHSRP, MAP3K5, SEMA3C, TAF1, NCOA2, MDM2, MAP3K14, PIK3C2A, DLK2, IRAK4, FLI1, ACTN1, PSMA5, DHH, LRP5, IGF2R, BMPR2, HNRNPK, PABPC1, PIK3AP1, CTTN, CD47, PRKDC, HOXA1, ATM, TRAF2, MST1, TUBA3E, PTPRF, MCL1, PRKN, TYK2, CIITA, PIK3CD, LMNA, SIAH1, NFATC3, DOCK7, TNFRSF4, NOG, MAP4, NFKB2, CDK8, PPP2R5A, CHMP4C, TXK, MAP2K1, TUBG1, DYRK1A, CCNE1, CASP6, FZD6, KAT2A, BTRC, PRDX1, MAPRE3, FKBP8, SNW1, CASP9, CNKSR2, EFNB1, MAPK11, YY1, HDAC7, MAP3K4, MAPKAPK5, XPO1, IER3, CSNK1E, DYNLRB1, PTPN2, ERBB2, RPS3, FOXO1, UHRF1, UIMC1, NEFH, FGF2, SEMA3A, GRN, PRMT1, NUMB, PPM1A, INCENP, MEF2A, ARRB1, MYOM2, CHEK2, SEC16A, SNCAIP, FGFR1, KDR, H2AX, SGK1, PARN, LTK, NUDC, NR2C2, FLNA, CTNND1, NCK1, CAT, MAP2K6, TSC2, RPS6KA5, USP6, SP2, CDC42, PTN, IRS4, SRSF7, PTPN9, GSK3A, VAV1, CDC25A, HDAC4, CDK1, IGF1R, PSTPIP1, GFAP, PAK3, NEK2, RET, RPS6KA3, DTX1, PLAGL2, PCYT1A, HRAS, ADAM17, HNRNPC, TRAF3, SNIP1, PER2, JAK1, IRS2, RPTOR, MARK3, BAD, PRSS21, CDKN2C, TRAF6, NPM1, NUAK1, GLI3, H1-5, CDC25B, CAMK2G, NCOR2, ZYX, RBL2, CCNC, MEF2C, IRF5, PTPRH, RAB4A, SPTLC1, SPP1, SMAD9, LRIG1, KRT8, STMN1, CDK5, FOXO3, STK38, TFG, MECOM, MYLK, TUBD1, FZD2, EIF2B5, PTPRD, MYOD1, LEF1, FZD1, PLRG1, LGR4, AXIN1, GRB10, SKIL, SFRP1, TUBB4A, RRN3, PRKCE, HSF1, RIPK2, LATS2, MAPK1, RYK, NDC80, MOB1B, TP53RK, DVL2, ABL2, ARRB2, CHUK, GPC4, TUBB, PDCD4, UBR2, DUSP10, NR3C1, MTSS1, GMPS, TUBA4A, PLK3, PLK2, BCL2L2, PDK1, PKN1, TIAM1, DVL3, FOS, HDAC2, FGFR2, HRH1, TJP2, TUBB6, CD247, XBP1, CDC25C, HNRNPL, BMAL1, MAML1, NOTCH4, RELA, PRKG2, STK24, LAT, HDAC1, GNAO1, DLG4, PTPRB, RPS19, THRAP3, MAP3K1, CSNK2A1, CDKN2A, CEBPB, RSPO2, MAP2K4, POFUT1, WNT5A, FGF5, STK4, PLCG1, SMAD6, PIK3R3, TP73, DCX, THBS1, MDC1, TRIM24, BCL2L11, DNM2, NTRK1, SKI, TGFB1, SP1, PPP2R2A, BUB1, RNF111, RXRB, PARD6A, MAP2K2, EIF2AK2, MAP4K4, RRAGD, APLP2, BCAR1, CEBPA, ATR, PASK, FOXO4, SIRT1, HDAC6, BRSK2, PRKAA2, DAXX, NEK6, ATXN10, ICAM1, BCL2L1, ATN1, GRAP, AIRE, RASSF1, NUP214, KNL1, BAIAP2, DAPK3, CASP3, IL1R1, PRKCD, WWP1, PRKCA, RYBP, SMAD1, SMURF1, CDKN2AIP, CFTR, HOXB1, KSR1, FZD3, SPAG5, GNAQ, DPYSL3, EEF2K, PRKAB1, NCOA3, RUNX2, FGF1, DVL1, WDR83, HNRNPD, RELB, MAST2, PAPOLA, SMARCC1, BRAF, PPP5C, PRKCI, CAMK2B, HSPA9, HSPG2, WASF1, RPL11, FGF10, AURKB, ELK1, PEBP1, PTPRZ1, EGF, ZFYVE9, VAV2, WT1, SHH, PRKCG, STX1A, BMP10, FYN, CUL1, AXIN2, KIF2C, TRIM28, EZH2, CCNT1, CTNNB1, PPARG, MET, KPNA3, INVS, TUBB2A, ROR1, PTK2, ERBB3, EIF3F, PRKG1, CRK, TNKS, SYNCRIP, ADD1, CSF1, FN1, NR4A1, AREG, BAK1, NFKBIB, RAD50, KCNJ1, YWHAB, BRCA1, PKN2, NSF, ITGB1, MAP4K1, CLOCK, ITGAX, PFKFB2, RNF8, SFPQ, JAK2, PRKACG, RASGEF1A, CDCA7, NRG1, EFNA2, NFX1, IRF1, IKBKB, SOS1, MYH9, STAT6, VHL, TIRAP, PIK3CG, BORA, NACA, PLAG1, IHH, TNF, CDK11A, TNIP2, RXRA, RPS6KB1, CCND1, TWIST1, PTK2B, PRKCB, STAT4, BMPR1B, CRTC1, CEACAM1, PKM, RACK1, TLE2, TGFB3, NEK9, CTBP1, BRCA2, GZMA, ACACA, PTPN11, SRC, ERF, WRN, SOS2, MAZ, GNA11, CDC5L, RAC1, GNAT1, SGK3, FOXH1, BCL2, PSEN1, MAPK9, CNBP, MAPK8IP1, ARF6, TAOK3, DPYSL2, PIK3R1, PAK4, RECQL4, KPNA6, PTCH2, XPC, ATF2, RASSF6, PAK1, WNT3A, SNAI1, TAOK1, UBR1, SERPINC1, EIF2B1, PRKCZ, RABEP1, AURKA, RHOA, SH2B2, HMGA1, NR2E3, TGFBR1, IL15, PIKFYVE, TNFRSF1B, PIM2, PIK3CA, EFNA3, STK11, TNFRSF1A, HOXD9, IRS1, ITCH, KIF3A, NOTCH1, INS, HDAC3, PPP1CC, EID2, CSF2RA, EFNA5, CDK20, KAT6A, EP300, MCM4, PRKCH, PKNOX1, C1D, LGR5, UCHL5, VEGFC, BCL3, RPS6KA4, CAMKK1, NRP2, CCND2, IL16, MITF, MAPK14, FZD8, VCP, RBPJ, TNFSF4, MN1, E2F1, MAF, LATS1, EIF2B2, MAP3K7, TUBA8, SMG1, PRKAG1
Column: 41598_2022_5335_MOESM2_ESM.xlsx-Pancreatic_DEF-Node_Details
Caption: We tested the genetic algorithm on **1**  Supplementary Table 1

Genes (1131): NR3C1, PTPN11, CDKL5, NUP98, NPM1, BMI1, TNFSF13, SMAD9, KNL1, BID, RRM2, TFG, RXRB, CAD, RLN2, MYBL1, RAPGEF5, DES, MAD1L1, MUTYH, FGR, RNF8, HDAC6, PRKD1, PLRG1, STK10, TUBA3D, PHB2, NUAK1, PEA15, BMP10, BORA, BLM, POU5F1, SHC1, STAT3, NTRK2, NFKBIB, IFNLR1, ARHGEF25, SPEN, RNF20, GLUD1, AAK1, PPP2R1A, CBLB, BCL2L2, PTK6, TRIOBP, KISS1, SPAG5, MARCKS, CHN2, SP1, CTDNEP1, SPRY2, PLA2G1B, BCL2, FOXO6, GRB10, PSMA5, PRKG2, NRG3, IRF7, H2AX, MTCP1, KHDRBS1, BUB1, PPP2R2A, AURKA, MYB, SLC12A6, MAST1, MAP3K5, IRF3, TGFBR2, STAT2, RANGAP1, ITGAX, SNCAIP, RPS6KA5, EIF2S2, FOXM1, CDK14, CDO1, FGFR1, KAT2B, HDAC2, PPP1CC, PRKCA, ACVR1B, TGIF1, CDC42BPA, STK39, EDAR, PRKCD, ESR2, CBX3, ERBB3, RASGEF1C, AMBRA1, AQP9, DDX5, HNRNPC, IRS1, IL15RA, RAD9A, SMAD1, GRN, RASGEF1A, MXD4, FGF2, MAP3K14, CDK8, KMT2A, RBL1, VASP, PPP3CC, WWTR1, CENPU, NCOR2, SNCA, MAX, ATG13, DDB2, NFIB, SEC16A, CAMK2B, NEK6, RIPK1, PITPNM1, PEBP1, CDC14A, ESCO1, BUB1B, PHLPP2, PFKFB2, VIM, THRB, SOX6, CUX1, TERF1, FLT3, MAP2K2, YY1, NEK9, PDGFRA, NACA, ADAM17, SRSF1, SEPTIN9, ROCK1, STUB1, KARS1, EIF4EBP3, ITGB3, LINGO1, EIF4EBP2, BMX, TGFB2, CDK7, MAPKAPK2, CLOCK, NR2E3, SOS2, RSPO2, XPO1, LPAR2, NEK7, PRKDC, CLK2, COPS6, DMPK, PPP1R12C, GATA1, DISP1, MAD2L1, CDK20, FLNA, TEK, SH3RF1, SMC3, CAMKK2, BCL2L1, PDCD4, SNIP1, COL2A1, SGK3, ENSA, CARD11, NRG1, RBL2, FGF1, AXIN1, IRF9, DYRK1A, ABL2, PTPN12, MN1, BIRC2, FLI1, PTCH1, GRB2, BDNF, GFPT1, CFTR, KIZ, PTPRC, PRKAA1, EDN1, AIMP1, BARD1, PIK3R2, DOT1L, EFNA3, MYLK, TTF2, PALB2, ANXA2, CASP9, MYOD1, NEK1, GJB2, CEBPA, DIAPH2, LBR, TCF3, EP300, XRCC6, SLC2A4, XAF1, GHR, GNAI1, BCL10, TNKS2, PRKAG3, AKT1S1, NBN, GSK3A, BANF1, TUBD1, OPTN, DAXX, SRSF7, TGFB1, RAD50, PAK1, JAK2, IL16, IRAK1, MASTL, ADRB1, FEN1, TWIST1, EPHA2, SNX9, INCENP, E2F1, STXBP2, MAPK7, PPP1CB, TSC2, HRK, FBXW11, ABL1, PRKCG, TRIM33, PHLPP1, RPS6KA1, ARID4A, EIF2AK2, MAP4K3, SRF, MAPK3, NUMB, SP7, FOXA1, USP6, PNKP, PTK7, CEP55, MAFA, STK17A, STK11, KPNB1, BRAF, DHH, SHH, ESPL1, RAF1, PTPN9, PTPRB, PIK3CA, TCL1A, MAP4, ITGA2, DIABLO, PPP1R12A, PLEKHG6, MCM6, PPARG, GNAQ, PSTPIP1, FOXO1, MDM4, NDC80, TNFRSF13B, PPP2R2D, MCM4, AKT3, PAK4, NME1, EAF2, PIK3R1, ZFYVE9, MAPK1, KIF22, UBR1, SKI, TP73, ILK, ATG16L1, MCM7, RAD1, IKBKE, PIN1, NUP50, CDK9, SYK, TTL, CNKSR2, FANCG, NFKB1, PAX7, DUSP7, TAOK1, TRADD, PER1, HSPB1, SYNCRIP, MYH10, DLC1, EPHA3, SRPK2, MAPK8IP3, RRM2B, TRIM28, MAP3K7, XPA, NLK, BHLHE41, KRAS, SMARCE1, USP24, PPP2R5B, CSNK1A1, HDAC4, CLK1, KAT5, TRAF2, RPA2, ZAP70, METTL1, GTSE1, TUBA1C, CYCS, PSMA7, SMURF2, BRCA2, CALM3, ANGPTL1, BRCA1, HTT, RIPK2, PKMYT1, NTF4, ETV5, TAL1, EPHB2, RPL11, XBP1, VAV2, CD247, UBE2I, BMPR1A, DDR2, TOP1, CDK5, WNT16, MINK1, CSNK1E, REST, GATA3, AP1M1, CDKN1A, FES, AKT1, IREB2, JAK3, TUBB2A, BTC, GADD45A, HDAC9, TGFBR1, PAK3, UBE2A, ACTN1, BAIAP2, H3C12, TUBG1, BIRC5, MLF1, EPGN, HDAC3, PIAS3, PGR, BRCC3, F3, BIK, MTMR4, RPL5, ADCYAP1, NCOR1, XPC, TJP2, CDK2, H2AC17, LDHA, RCOR1, SMC1A, GNA11, INS, GYS1, ANAPC1, LASP1, TNFSF13B, EPHA8, KIF2C, CEBPB, GOPC, PPP2R5A, CIITA, PRKACA, ITCH, MCM3, PIK3CB, FBXW7, GRK5, DUSP6, PRKCQ, MITF, ARHGEF7, CLIP1, SFPQ, TBC1D4, ITGB5, FZD3, UBR2, FLT3LG, CDC23, CYLD, SNAI1, NSFL1C, RAB5A, FANCD2, MAST2, DSN1, SPTBN1, CASP8, CP, SQSTM1, FOXH1, TK1, IGF1, TTC3, PTK2, MARK3, GRK2, RIPK3, PRKAA2, DDR1, AKT2, RHOB, SMAD3, NFATC1, EIF3F, LIPH, PRPF3, AGAP2, CDK12, POLR2A, SMURF1, MEF2C, TAF15, PDGFB, SNCB, SRSF2, MECOM, MAST3, GABARAP, CDK11B, MEF2A, KCNH2, PPP2CB, ZC3HC1, FBXO31, ZNF148, RARA, SMAD4, CFL1, LGR4, FOXK2, FZD4, ATF2, ULK2, BECN1, RPTOR, RAC1, SGK2, SMARCC1, EDNRA, CASP7, PGM1, PRKN, PRKG1, PLCB1, CASP12, CASP6, CNKSR1, FKBP1A, EXTL1, TRAF3, DEPTOR, LRRK2, CDC6, PLN, GAB2, SAMHD1, LAMA2, NCK1, PRDX1, UIMC1, TCL1B, CHUK, NOTCH1, PICALM, TPH2, CD44, JAK1, ATRIP, SREBF1, MEF2D, ADD1, EPHA4, CDC5L, ARHGEF18, ERBB2, BCR, PIM1, PTHLH, LRIG1, EIF4EBP1, SH2B2, TLK1, SFN, ICAM1, NOS1, STK4, MAPK11, NRAS, IRS2, PRLR, STMN1, PAWR, MAFB, RRAGC, VDAC1, NCBP1, RUNX2, SRSF3, WT1, VIPR1, LAMTOR3, MDC1, EFNB3, BBC3, HMGA2, IL22, STARD10, YAP1, CDKN2A, TPR, PPP2CA, CHMP4C, SEC16B, ZFP36L1, STK3, SRC, S1PR1, MTOR, FOXO3, CDK1, CSNK2B, HTRA2, IGF2, CILK1, PRKAB1, CARD8, PHF20, PIK3C3, PKN2, RIN1, ANGPT1, TUBB4B, NEDD4L, TRIM24, KAT2A, TFEB, RTN4, TRAF6, MAP3K2, CTNND1, EEF2, ARHGEF2, PIP4K2A, MET, SMARCAD1, RB1CC1, GH1, PIK3CD, LEF1, HMGA1, RBBP8, MYH9, ITGA6, DVL1, CREBBP, IRF5, ANGPT4, HNF1A, MDM2, UGT2B7, HSP90AA1, STIM1, ARHGAP5, FGF10, CSNK1G2, IKBKB, PA2G4, CLSPN, KIF11, ECT2, ATXN10, NOG, CASP3, NDE1, EFNA1, YBX1, TBK1, CDC7, NCK2, VCP, NCF1, TP53, PDK1, TUBB, USP28, RRAGD, RECQL4, GRP, RET, PTPN13, IFNAR2, PRKCH, PRKCE, MAP3K20, TUBA8, RPS6KA3, TIAM1, ERCC6L, RPS6KB2, SMAD5, NOX5, ESR1, FKBP8, PIAS1, TUBB3, LMNA, HSPA9, NCOA3, SYN3, COPS5, HIF1A, GBF1, NINL, HNRNPU, IL10, GNA12, EZH2, TNFRSF13C, SH3GL2, TNS3, PKM, MRE11, PPP2R5D, NFKBIA, FIP1L1, AR, FER, EFNB1, CDC25B, NFIX, FADD, FGF5, COL1A1, BTRC, ARAF, NOXA1, MAPT, MYC, PRKCZ, MAP2K4, BCL2L11, PPP1CA, SRPK1, MAP2K7, RHOA, CD47, DBF4, BRD4, ELL, MAP3K1, NUDT3, RABGEF1, MME, PTEN, PTTG1, MAP3K8, MAPK9, NUSAP1, NUMA1, APOBEC3G, PGAM1, EXO1, ISCU, MSN, ATM, PKN1, CDKN1B, TNFRSF14, RXFP1, SAV1, C1D, PSMA6, WDR83, PCSK7, PRDM16, CDCA7, GATA2, AGRP, RAP1GAP, RFX5, RUNX1, RXRA, EGFR, CBL, SYNJ1, IHH, ROR2, DVL3, RNF40, PTK2B, CRTC2, ILF3, PTPRJ, MAPK8, TRPV6, CSNK1D, IRS4, PLD1, ERF, NDRG2, EPHA5, PPM1A, EIF4B, ALK, HNRNPK, IFNL2, SH3BP2, AP2M1, MAP1B, RAD17, FGFR2, BMPR1B, PPM1D, CDKN1C, PLCG1, CLTC, RASA1, DYRK3, IGF2R, RPS6, HNRNPA1, RACK1, PIK3C2A, SNW1, HSF1, TNFRSF1A, FUS, SP2, MAPK6, CAPN2, ABRAXAS1, DLX5, HHAT, MAP3K11, SMO, ARPP19, RABEP1, FLT4, LIG1, DACT2, FANCA, SMAD6, DCLRE1C, HHIP, CENPK, DNM2, PTPN1, CDK11A, NMB, OXSR1, IGF1R, LIMK2, PFKFB3, LATS1, SIRT1, CCNB1, EDA2R, RNF111, USP9X, FLT1, ACP1, FLII, IL10RB, SOS1, COP1, FBXO5, CAPZA1, RASGEF1B, CCDC6, GRB7, UCHL5, RELA, KISS1R, DOK1, GFAP, RANBP3, EMD, MAPK10, ALYREF, PAK2, CKAP2, MAP9, KRT8, MTMR3, SKIL, STAP2, IL2RB, TSC1, FYN, SMARCA2, MAF1, STAT1, STAT5A, CDC25A, MARK1, CCND1, ITGA7, PLK1, EPHB4, EIF3I, GSK3B, TFAP4, ANGPT2, MAP3K3, PTPRD, CHEK1, POU2F1, ERBB4, DYNLL2, BMPR2, TUBA1B, EPHB3, MAPRE3, NFAT5, RB1, ZYX, PDE3B, PDHA1, PPP3CA, LMTK2, CDC25C, CCNY, TNFSF14, PTPRF, PDPK1, ACACA, CDC27, NRG2, TOPBP1, IKBKG, SIAH1, RACGAP1, PML, NUP214, MXD3, NKD1, MTCH2, LRP6, AMPH, IL2, KRT18, PTPN22, TP53RK, RAG1, PPP1R2, MYO1C, CAMK2G, PDK2, JUN, NR4A1, RASSF1, BAD, CALD1, TUBB4A, MPLKIP, PIK3CG, MUC1, DAPK1, HNRNPM, THEM4, TYK2, SMARCA4, CAMK4, COPS3, SIRT2, SMAD2, THBS2, CSNK2A1, DNMT1, UBA1, PASK, GNA13, RPS6KB1, REL, PIK3R3, INSR, HDAC5, NRG4, CFLAR, PTPRH, ARFGAP1, TPT1, NSUN2, HRAS, NR1D1, GDF6, RHEB, NONO, BIRC3, AXIN2, RNF11, STAT5B, KAT7, DYNLRB1, EEF1A1, SMAD7, IL26, PYGL, FRS2, IRF8, MCL1, FGFR4, IFNL1, KAT6B, TTK, GRPR, NMBR, DCTN1, RAN, EFNA2, ACTN4, RWDD3, MC4R, TERT, CASP2, NFX1, BCL3, TUBA3E, BAX, CDK5R1, SGO1, TLN1, NUDC, ORC1, PTCH2, PABPC1, BAK1, MXD1, IRF1, GOLGA2, KDR, HDAC1, ATR, CDC16, HK1, CBLC, NDRG1, CREB1, CARM1, LPAR3, YWHAB, PDGFRB, EPHA6, TOP2A, MAPK14, RAG2, CDC14B, RPS19, TRIP11, NFATC2, CAMK2A, KCNJ1, FGF6, TDP1, NAIP, HNRNPL, EID2, FGF4, EREG, VRK1, WEE1, RAB4A, PTPA, RXRG, NOS3, MAF, PDHA2, EDA, PPARGC1A, PELP1, ATF1, APAF1, FNTB, SHC3, AURKB, PINX1, CHEK2, MTSS1, CNBP, DVL2, WWP1, FNTA, USP16, DDX3X, RPS3, TP63, H3-3B, ULK1, EPHA7, SKP2, PTPN6, KHSRP, TRIB3, PAPOLA, LAT, EEF2K, EFNA5, MXI1, RAP1A, RAD51, PER2, HNF1B, PRKAG1, WNK1, KSR1, ROBO1, THRAP3, PTPN2, TUBA4A, PLEC, FOXO4, PRMT1, MAP2K1, PRKCB, PLK3, MST1R, SS18L1, SH3GL1, VRK2, PLK2, PYCARD, TUBB6, PIKFYVE, BCAR1, HBEGF, PRL, CDK4, POLH, NXF1, CTNNB1, TOPORS, TUBA1A, LCK, VEGFD, CSK, SNAPIN, XIAP, ADCYAP1R1, ADRB2, PPM1B, SGK1, TP53BP1, IFNL3, PINK1, CTTN, TIE1, KCNA3, KMT5A, PIAS4
Column: 41598_2022_5335_MOESM2_ESM.xlsx-Pancreatic_KP-3-Node_Details
Caption: We tested the genetic algorithm on **1**  Supplementary Table 1

Paper: PMC8791995 (part 4 of 4)
